Paper: PMC5517520 (part 28 of 64)
Source: Rummagene, which extracts columns of genes from supplementary tables. Genes are given as human symbols even where the study used another organism, and not in the table's order.

Column: 41598_2017_5960_MOESM5_ESM.xlsx-Supplementary_Table_5-Unnamed_212
Caption: (PKSP) search to identify novel putative substrates of these kinases. The resulting search produced 1234**5**  Supplementary Table 5
Genes (959): TWNK, SF3B1, RAI1, WDR20, SNUPN, ZEB2, DGKI, HEATR5B, RTL8C, SH2D5, KLC3, CELSR1, MGA, CAMK2B, FNIP2, ZFHX2, NSD1, STON1-GTF2A1L, IDH3G, SIGLEC16, USP24, KCNH7, TRIO, KCTD4, MFAP3, DHRS7, QRICH2, SREBF1, MTCL1, DAZAP1, NEURL4, EGR4, MT-ND2, MCM3AP, ZNF780B, ENG, ZNF839, A2ML1, IFIH1, SNPH, COL27A1, FHOD3, ZNF418, NLK, OR51A2, DACT1, DENND1C, ZNF804B, PRPF8, ZNF280B, TTN, PLK5, WIPF2, DOP1A, BCL11A, TRPM1, FBXO43, PCNX1, SPEN, SOCS3, ITPK1, HTR3C, NNT, CCIN, MAP3K3, TNFRSF11B, AFG2A, TCAF2, NKX1-1, TBX15, HECW2, TEX13B, SPAG5, MMACHC, CACNA1I, ATG16L2, DMXL2, STAT3, DDOST, GALT, KLF1, ATP13A1, TRMT11, TNRC6B, RHBDD3, NFATC4, PTGER1, ZNF536, CNTRL, SH3BP2, PCDH11Y, RXFP4, GAL3ST4, BRWD1, MYO16, TMEM59, SERPINA2, MAGOHB, MDN1, CCDC82, SRRM2, FCRL3, MRTFA, COQ8A, TMC4, PCDH11X, CIITA, BLTP3B, A2M, HP1BP3, HMSD, CCDC88A, HERC1, RP1, C11orf16, HSF2, ERC1, TRIM42, TRIM14, NME1-NME2, SETD1B, MEF2A, CPAP, IRF9, KIF3B, PICALM, ITGAL, MALRD1, RABEP1, HHIPL1, PRMT9, SLC7A1, NECTIN1, CXXC5, KCNH6, GATA6, ATP5MC3, MAP1S, MECOM, PEAK1, NPAT, TBC1D19, KLF6, BAHCC1, STON1, SLAIN2, NKX1-2, KCNMA1, ARHGEF10L, RB1CC1, BSCL2, GRIK5, ADGRG1, DAB2IP, UQCRC2, RNF20, FCER2, ENTPD6, RAPGEF2, TMED4, DDX55, AKAP6, NBN, TMEM191C, FREY1, PPHLN1, ACO2, TNFAIP8, PLXNB1, KLF7, RAB33B, NTSR1, PRKAG3, FKBP5, MVK, ZC3HAV1, TFEB, DNAH10, ADSS1, ASXL2, PCDHGA5, KCNV1, NFIA, AMBRA1, ASAP3, DNAH11, FCAR, AADACL2, SLC51B, AKAP11, NXF1, LSM14B, POU3F4, NUMA1, USP25, NUDT14, MYOM3, ARRDC4, TEX15, UEVLD, FASN, PCNT, SCYL1, ST18, FHDC1, TRAK2, ABCD4, SMC1A, FOS, DNAJC6, AHCTF1, OR7C2, ACACB, ZNF318, GUF1, LRRC2, MED12L, CARD9, PBOV1, ZNF253, STOML2, ACBD4, USP42, KRT7, TMEM177, LAMTOR3, SPATA31A3, FRYL, TTLL3, C6orf132, DSG1, FAM169A, GPR6, ALOX12B, TGM2, PTPRH, SASH3, RBPJL, BLM, TAF2, CARMIL1, GPHN, MAGOH, SYNPO2, NDST2, DNMT3B, ITGB3BP, PRORP, RBM15, BIRC6, PEX1, MDGA1, GDF15, MMS19, NUCLEOLIN, FOXO3, GPRASP2, HSPB8, ITCH, MAST3, ZNF410, OR9G4, POU3F3, BPNT2, UTP20, MUC6, GNRHR, UBTF, SETX, NUSAP1, NCBP3, TMEM201, AP1AR, PHLDB3, BYSL, RAB3GAP1, TRIM62, MC2R, CDC42BPG, PLCH2, STK24, LTB4R, FBXO24, BICD1, TBCCD1, CCDC185, ITGA8, IL31RA, THOC2, ATP7A, MS4A6E, SPATA31A6, KIFC3, PGM2L1, CCNF, SLC28A1, FKTN, IKZF3, GARIN3, RASA4, CARD11, KANSL3, SYTL3, ADAMTS3, ZNF385C, PLA2G15, PHLDB2, MAP7D2, FNDC3A, CACNB2, AGGF1, ADD3, FFAR1, LIMK1, TNIP2, PTK2, GUCY2C, FGFR4, PRR14L, KANSL1L, MEGF8, ZNF780A, BPNT1, GTF2IRD1, TMTC3, SPATA16, TAB1, TMEM191B, BCOR, IL1RAPL1, TTF2, WNT4, ELK3, DOCK7, ESPL1, TTBK2, CTDSPL2, GEMIN4, RWDD2B, GDF2, KCNE4, ZNF395, NUP214, TPRN, UNC13B, WDR26, ATG2B, ZBED6, PRDM2, SPIN4, MYO10, TRPM2, VPS39, ANAPC1, SRCIN1, PLEKHF2, DNAH7, SORBS1, EIF3A, TTC12, FOXS1, IGSF23, BAGE3, EFR3B, SMARCA2, TSKU, RIOK3, NRXN1, PKN2, INTU, ARHGAP17, RARG, TELO2, TAB3, SFTPA2, MYO7B, CFAP119, SCAF1, POU3F2, ENPP7, TXLNA, USP28, ARID3B, CECR2, DNAAF1, KIAA1217, POU6F2, DNAI4, SH3BP4, DNHD1, LRIF1, CDKL5, VCPIP1, SERPING1, EFNB1, MTSS2, SETD2, FNDC4, PARD6B, CRYBG3, SP7, SPATA31A5, MKRN1, CCN1, MRPS27, PDE3B, SYNC, TXNIP, PCSK4, STXBP5L, FCRL5, NDRG4, TSPAN12, ABHD1, CEP170, SMG1, TBC1D15, ERVFRD-1, VSIG1, MUC16, AOX1, CHRNA5, COIL, PPP1R13L, RBM14, SRSF7, FUS, GDPD2, VWCE, DNAH1, PALB2, OR1I1, EZR, NCAM1, SLC17A8, MTA2, PHF14, TBX5, XRN2, UBA1, SNCA, PCDH15, ZNF687, SMDT1, ZNF211, RERE, SELENON, INPP4A, JRK, UBR7, ALG9, SACS, ATXN2L, BSN, PCDHB12, PACS1, HTR2A, AMACR, OR51B6, AP2B1, ITSN2, BEND4, RYR3, RNF123, SALL1, MTSS1, MRPS15, KNOP1, TTC39A, OTX1, INSYN2B, CCDC102A, CFLAR, WAPL, CWF19L2, SHKBP1, CCDC116, ANKRD30B, XRN1, MRGPRX4, TANC2, EMSY, ATN1, CEP70, OFD1, BAP1, MIGA1, ALMS1, ZNF704, SLC35A2, PRAF2, KMT2A, SLC17A6, ATXN7L3, OXR1, EHHADH, GARRE1, EMCN, BCL9, STAB2, HLCS, ERCC6L, ZRANB1, PROCA1, NCOA7, RIMS2, SCN9A, BDP1, CD52, TBR1, OR51A4, NFATC1, BEND3, CLEC14A, SLC25A10, KIF6, ZNF214, CHN2, SPATA31A1, MAP1A, KLF10, NR3C2, PDE6C, RAI2, LCOR, DHFR, UBA3, TPCN2, TYW2, SEMA4C, PKD1L2, UBN2, SDCCAG8, PRR36, ORC3, LARP4, ZFYVE21, TFEC, MRPL14, PCDH12, DENND4C, NRG1, LIN9, ZFAND3, PTPN20, EYS, RASA4B, TTLL4, ZNF195, MBOAT7, MYO9A, SIRAL1, FXR2, TNFAIP2, JMJD1C, SIX6, KIRREL2, CPNE5, ZFP28, CCDC125, NRXN3, MUC4, PPP1R17, NME1, ANK2, ELOVL1, KDM6B, LPAR2, MED12, STK35, CEP350, COMMD10, CLINT1, NOP9, PKD1L1, HERC2, SASH1, SAMD3, MIDN, HCLS1, ACSBG1, CLDND1, GLRA1, MYBL2, GRB14, PHF3, RIC8A, LRRC66, MED13L, HIVEP1, KMT2C, RPS6KC1, MICAL3, IL36R, FKBPL, MSH6, TPR, REN, ATG4C, NHS, SAMD11, BACH2, PIGZ, CFAP97, TBL2, GLI3, MAPK12, IQGAP3, DNAH3, NES, ACSL4, C5, MSL1, NAGLU, SUMO1, CAMTA2, OR51A7, ADAMTS9, BAZ2A, PTPN13, LZTS3, USP43, AHNAK2, CAVIN2, SOBP, ZNF778, PCLO, GPR33, MUC17, TCOF1, NHERF4, NSMCE1, NIPBL, VPS13B, NUP205, KAT6B, DRGX, CACNB1, PRUNE2, AQR, SSB, PSME4, IGF2R, TTBK1, SGTA, ADGRF3, TEX10, LVRN, DNAH17, CCAR2, CAVIN1, KMT2E, LRRC25, ZNF275, FAM135A, ZFHX4, HUWE1, CLASRP, CDH17, NWD2, PTPN22, UBXN7, INTS4, CLSTN1, NAALADL2, TIPE2, LOC400499, NME2, KANSL2, CDK20, ARHGAP21, HECTD1, QTRT2, CUEDC1, AP1M2, KLF5, RNF149, CD163, SYT13, GPBAR1, ZNF592, MS4A6A, PLEKHH1, CD300LD, KLHL42, MADCAM1, KCND3, KIAA0586, SAMD14, DPH2, ARPC4-TTLL3, CARMIL2, ZNF185, VAX1, KCNQ2, OR51V1, PTPRT, KIF21B, WNK1, NR5A2, RNF216, CREB3L2, MYO18B, CHRM2, SYNPO, ATRIP, MICALL1, CYTIP, PLEKHH2, TET1, GPR143, WIZ, CXorf58, CKAP2L, AFF1, SIGLEC11, SOX11, PCDHB3, CPE, ZNF300, SNX13, IFIT3, CHRNA3, MINAR1, LARGE1, ITGAD, HOOK2, BPIFC, EPB41L1, DDIAS, IRAG1, MRAP, CHCHD3, KRTCAP2, SMARCAL1, XPC, MLH1, PSPC1, HEG1, KIAA1549, SYCP2L, PCNX3, CDH24, MN1, MAPK6, RAF1, MKI67, TNRC6C, SERPINA3, USP34, RFX1, PLCB1, SGCZ, S1PR4, GPATCH8, ZRANB2, RPS6KA6, CCDC180, GBF1, CAMSAP2, GLIS3, OVCH1, CCDC38, ENPP2, PCDHGB2, PAK6, SPATA31A7, ITGA11, PTK2B, SLC12A5, NAPRT, DES, SCNN1D, TRPC4, ADM2, ABCC10, CLCN5, ZFHX3, HBEGF, CCDC136, INPP5F, ANKRD30BL, FCRL2, SNX17, PACS2, ANO9, EPN2, EXOC6, SRRM5, SDK2, PIGS, PRAG1, DNAJC17, WDR88, PRKAA2, TNS1, VGLL1, DPP10, PCDHB11, ELFN2, GPAA1, CD6, GRK1, LSM12, ZBTB11, MCMDC2, APC, METTL9, PPP1R12A, TRMT10C, TNRC6A, SLC36A1, PCDHGA10, STARD9, OR1L1, EMX1, NUP153, SYNE3, MIER3, RP1L1, SPATA31D1, UBXN2A, ARHGAP12, MAP2K2, YEATS2, SBNO2, MAPK8IP2, NUPR1, ATF2, DRAM2, KMT2D, HSD3B1, SLAMF9, CDH22, NDRG1, CYGB, UTRN, IL18BP, TTC9B, SWT1, CSPG4, CMYA5, NEU4, CIAO1, LMX1A, ABL2, LZTS2, USP36, FLT1, FYCO1, CACNB4, KDELR1, C11orf96, TRAM1, CEP131, NBEAL2, SPEF2, MYL4, IRS2, RTCA, MUC5B, SPATA31C2, KCNJ14, ADCK1, ADGRG4, FOXO1, PRP4K, MLLT1, FRY, SNAPC4, PHF10, ZFP62, VSX2, ICE1, COL17A1, CYP4B1, MAP2K1, VGLL3, WDFY3, NDC80, CPXM1, ZNF552, CDH20, GRHL1, ANKS1B, PRDM15, HECTD4, SMARCA4, TMC8, ACSF3, LAT2, NSUN4, RASGRF2, HIVEP3, LMO7, CDC42BPA, RUBCN, PPP1R13B, CDAN1, SNX29, PLS1, FOXC1, CNTROB, ARMC9, HMX3, ICA1L, MAK, INVS, CCNL1, DLG5, PCDHB5, RGS3, SUSD5, MAST1, HCFC1, PCIF1, MAP4, VAX2, SLX4, ITPR2, DCHS1, AKAP9, POLDIP3, LONP2, YEATS4, ABL1, THADA, SLC17A5, ANO3, ZNF814, ZDHHC15, ALKBH6, DCP1B, TMEM132B, ARAF, STAR, DHFR2, EGFR, COQ6, SLC17A7, RASGEF1A, GATA4, MED15, GLIS2, SYTL4, CRTC3, UNC79, KIF18A, ADD2, YY1AP1, RASAL3, ABLIM3, CRTC2, TRIOBP, SF3B4, MRPL46, UBE4B, NACA, ROS1

Column: 41598_2017_5960_MOESM5_ESM.xlsx-Supplementary_Table_5-Unnamed_213
Caption: (PKSP) search to identify novel putative substrates of these kinases. The resulting search produced 1234**5**  Supplementary Table 5
Genes (1803): HSD11B1L, RDX, SLC2A5, CUX1, SYNC, ABCA7, VWDE, RGPD1, SLC61A1, TMEM200C, NHERF1, LARP1B, MYOZ2, PTX4, GALNT12, NCOR2, RBM43, HERPUD2, WNK1, PDHA2, EXOC3, CCDC62, MMS19, IGSF8, FAAP20, NHS, BOC, RIMS3, SNX11, AKT1S1, PCDHA7, NKX1-2, TANC2, GRIK4, BEST4, KCMF1, MRPS22, HARS1, MMP28, TJP3, PXN, HOXC4, PIK3C2B, AMBP, MGA, SCN5A, RTTN, LHX4, EPAS1, SYDE2, MROH7, MTX1, RMDN2, ZFHX3, COG7, MED13L, ASAP1, NXPH4, BIRC3, SCAF1, FOLH1, SAMD9, MED12L, MRE11, HDAC10, MED10, C4B, C5, MMRN2, XG, PAPLN, DCAF13, SLC12A3, CD6, ZNF395, POU2F1, SLC26A3, PARD6A, SRGAP3, ZSCAN12, L3MBTL1, PREX1, DCTN1, WIPI1, LGR4, DPYSL2, ZFPM1, RUFY3, CBX4, TTC28, TP63, BTBD7, DOT1L, SH3GL1, VDAC1, THSD1, DSG3, SFMBT2, DNAJC10, MAPK8, WDR87, UBL7, MZT2A, IL31RA, SLC37A3, CPEB2, PSMD8, GALNT16, CNTN4, CISD3, MYBPH, KIF26B, TMEM145, NCOA6, GRID2, ATG2A, UNC80, KLHL36, NPC1, PAPSS2, SLX4IP, PRUNE1, NLRP13, RASGRP2, SSBP4, FSAF1, PPP1R26, EIF3CL, FRG2B, TRAPPC10, NEDD4L, LRRFIP2, CUL4B, SMYD4, CCDC154, PIGN, DGKB, PIP5K1A, RELA, PRDM4, LMAN1L, WDR20, SYVN1, MDN1, SPECC1, IRX5, FAM124A, TNRC6C, GNMT, STIMATE-MUSTN1, ATP10A, TBX2, LOC400499, UBN2, CAMKK1, HELLS, SLCO4A1, SIAH2, PCDHA1, PHACTR2, RAD54B, DMRTA1, KMT2A, DAOA, OBSCN, PRRC2B, FAM114A1, TDRD15, KCNK16, RGS6, ULK1, PIKFYVE, ISM1, PIK3C2A, GUCY2D, SPRING1, C2orf78, CIROZ, F8, ARL13A, MMP20, MSH6, KEL, NUTM2E, RYBP, TMED10, EDC4, PI4KA, VMA12, OR2L5, RBBP8, RPS6KB2, USPL1, NEURL4, PRICKLE1, LRRTM3, NUP62, PPP2R5D, ATG16L1, DTHD1, QRICH2, MSI1, ABCC4, ADAMTS3, CDX4, NYNRIN, ZBTB32, RGPD2, ASB6, CHI3L1, ENPP4, SLC30A3, MAFK, ARMC6, MAFF, COASY, KDM3A, AQP5, IFT70A, TCTN1, SLC4A7, KDM1B, MYOZ3, FCGR2B, MTUS2, EPHB2, TSPAN4, USP24, C1orf87, NUP98, TSEN15, CDH2, RAB4A, SATB2, FAM53A, HCFC1, BOD1L2, HERC5, TAS1R1, ZSCAN5B, SCN7A, DPP3, HYCC1, EP300, NPAS4, GCA, BRSK1, SEMA3G, H2BC17, NIBAN3, USP26, RYR3, CHERP, UBE3C, CARMIL3, MEIOB, HERC1, CHAMP1, COMTD1, IRAK2, ITPKC, NT5C2, STK39, ZMIZ1, LSM14B, SLC22A5, PSG8, MUTYH, TMEM50B, NES, LMO7, GLS2, TNFRSF10A, GBX2, ACO1, GNAI2, NUAK2, TANGO6, SYBU, FBRSL1, CYP8B1, P2RX5, WDFY3, CC2D2B, ALDH3B1, IL11, TNS1, LRRC1, FAT3, CDK12, SUSD2, HERC2, IGF2R, DNAJC30, STIMATE, FCRL5, OR10A7, MEIOC, ALPK3, ATRIP, FRYL, BRAP, SYT3, SPHKAP, SEMA3D, TUT4, ELN, CFAP300, EVC, MS4A15, ULK4, ZNF516, PODNL1, AOC1, LRSAM1, ESYT2, DCAF5, TXNDC11, KSR2, PCDHGA3, ITPR2, RNF25, RIC1, MMP26, DET1, SDS, TBC1D12, POLQ, GPATCH2, HSPA1L, AP1B1, PRICKLE4, WDR18, MUC5B, KIAA0753, CAPZA1, NPAT, PRPF40B, CNBP, COL3A1, ATN1, PLA2G6, PCDHA13, COG5, ADAM18, MICALL1, FBXO39, SPTBN4, RNF20, MUC12, CSMD3, LRRC4C, LCA5, LECT2, PODN, PCDHA10, GRAP, YME1L1, SREBF1, OTX2, RAB44, WNK2, MED17, PKD1, CCNJ, SQOR, HMGA1, DDX4, ESRP2, HECTD4, BSN, ITGA1, PER2, CRH, ITGB4, LOXL3, ANGPTL5, COPB2, DNAH7, CHML, CTTNBP2NL, MAFG, TCOF1, SPDYE5, KRT79, COBL, TPH2, LILRA6, CMYA5, GAS2L3, ERO1A, KCNA4, ZNF219, TMEM67, PPFIA1, PARD6G, SETD9, CNGB3, KCNK2, TCF3, FMN1, CADPS, ERN1, UBP1, HTRA2, KMT2C, NACA, NDST1, ABCC8, ROBO2, PTPRQ, SERTAD2, FDXR, TTC8, NCK2, CFAP74, TCF25, RSF1, IGDCC4, ITSN2, HRH3, TNFRSF13C, MUC4, SMAP2, PRSS55, USP9Y, REV3L, PLEC, SIK3, NAIP, GRHL3, ZNF358, MUC7, POLR2M, SPACA6, PTBP2, ZIM3, WDR41, MEGF8, POM121C, GLS, GLI4, ATP1B1, THAP10, WSCD2, PCDHGC5, CCR4, ZFYVE19, RYR1, GRB10, MRPL48, CCKBR, CSMD2, PSG6, C18orf63, CNR2, NOTCH2, PHF20, ROBO3, FRY, CNOT3, HLCS, JAZF1, MCTP2, STIL, SOD2, UACA, GH2, CABLES1, WTAP, OR52W1, PAK5, MTR, SORCS1, PATJ, DYNC2LI1, ARG1, ZNF442, RNPS1, GLIS3, NOBOX, HCRTR1, EZR, C19orf67, GCN1, AKAP11, EXTL2, RARB, CUL2, AQP1, BAZ2A, KIF12, MVB12A, CABP1, BLM, IPO9, HAGH, COL6A3, GRIK1, NAA25, PRB3, TRIB2, CMTR2, MEX3C, ASB10, ENPEP, SSH1, OGDHL, DNAH2, LPCAT3, ZNF518A, LTB4R, TLE3, POC1A, ADGRA3, USP50, ASPM, PLIN5, KCTD12, EMD, ENKUR, FNDC8, POMP, MED23, PIM1, LAMA3, STARD13, LRP2, DUOX1, GGCX, PPAN, TNFRSF1A, RNF44, ATG9B, ZSCAN32, PALM2AKAP2, TBX3, ZKSCAN3, BORCS5, RBM15, NOX3, CYP4A11, FAM47A, PDE4B, ALMS1, TCERG1L, TYR, MFNG, OR2B11, KIF1C, GLMN, MAGEL2, HTR1B, OR4K5, KRT32, CASZ1, CSF1, PLS3, LRRC25, AGBL1, EFCAB6, ECE2, EIF3C, CUL9, CELA1, ZBTB40, FAT1, ANKRD36, FCMR, FAM174A, FMR1NB, KDM6B, BCL2L15, CDKAL1, GRIK5, FBXO31, VPS13B, MIP, NUP133, IRF2BP2, KCTD3, KCNU1, SGK2, NOAZFP, CFAP69, SUCO, CNTFR, NLRP8, DMWD, TRPM4, OR2L2, VPS37D, ABTB3, NFAT5, AK5, AGAP3, JDP2, DYNC1LI1, KIR2DL4, TG, PAK1IP1, NUP214, TMEM94, SRRM2, ADNP2, H2BC26, TENM2, DDR1, MGAM, DCAF4L1, PLXND1, NOC3L, TSC22D4, FCGBP, PARP14, OR2B2, NUP42, HSPG2, ANKRD54, SI, PIP4K2A, GPRIN3, MUC6, INHBA, CRYBG2, TRIOBP, ANKRD7, SCAP, BPIFB3, INPP5D, AMBRA1, TMEM259, SLC35A2, SON, TOM1, CGNL1, VSIR, ZNF106, MT-ND2, NUTM2G, SYNPR, ZSCAN31, BTBD18, SPEF2, WDR31, NDST4, PIK3CB, TMEM11, ARHGEF10L, NBPF3, SRCAP, ATIC, MTM1, PPAN-P2RY11, NME7, STAB1, WDR90, GOT1L1, HASPIN, FOXM1, ERCC6L, SLC7A8, TMEM120B, SENP1, CDH1, MMS22L, CHCHD5, RNF40, TOX3, CUL7, CBLL1, TMEM52B, FAT4, PDE4DIP, PLA1A, FZR1, CYP2D6, DENND4B, KCNAB1, ATP1A4, ZHX1, MAP4K2, ADAMTS9, EFCAB8, TLN1, DOCK6, LAMA4, SLC4A11, PHLPP1, EXPH5, KREMEN1, ZNF418, BTNL9, CIMIP4, SLC30A5, RNF216, SETD1B, FAHD1, TCIRG1, PCDHA6, TMEM39A, ABCA8, RAE1, GALNT18, CHADL, TBX18, RASGRP3, POU5F1B, IL13RA1, TMTC1, ROBO1, NFATC4, WFIKKN1, USP38, ATR, SORBS1, SMAD5, SLCO6A1, RAB3IL1, C4B_2, GALNT4, MICU1, TMEM88, USP17L17, STRC, USP48, GULP1, FOXI3, ZNF451, PTPRN2, NFE2L3, TSC22D1, SMG1, EPB41L4B, RAB36, HS3ST6, CASKIN2, SH2B1, SGK3, ANKRD55, SGK1, CFAP298, SIPA1L1, RAPGEF2, TTLL10, KIF13A, ITFG1, HSFY1, LARS1, SYCE3, CHMP2A, JAG2, HTT, SLC25A44, PHOSPHO1, SMARCC2, CEP295, MEGF11, XK, POU2F2, SERPINB5, BIRC6, VWA7, CNTNAP3, KPLCE, LRRFIP1, MANSC1, PREX2, HSF1, RBBP8NL, C12orf42, ZFHX4, FLI1, UBALD2, CNTNAP3B, CDC42BPG, TMEM69, THEM5, C19orf84, CCDC170, ADAMTSL1, USP17L13, HTRA1, MAST4, MYCBP2, C12orf76, YY1AP1, ZBED6, NUP155, NDE1, PCLO, TBKBP1, ARSD, MAGEC1, LETM2, PTEN, MAML1, SLF2, CHRM4, FRMPD3, LTBP3, RNF43, GAD1, DMD, NBPF26, PTGER4, BAIAP2L1, MAPT, WDR76, NAALADL2, SLITRK1, USF3, PDE4C, IGF2BP1, NDUFB4, RPGR, STAT3, OR4K15, MYRF, CELF2, APC2, TM7SF2, TMEM204, TUBA8, AUNIP, GPR37, KCNQ1, PRRC2A, MED13, LIMK1, PER1, TGFB1I1, TET3, BTNL2, HCAR3, NTF3, CCDC171, PTPRJ, NISCH, FBRS, APOLD1, FOXA3, TRMT2A, SLC22A15, TCF12, HTR4, BEST3, MUC3A, TRIM71, RBM15B, ZNF143, RGL1, TFDP1, LCT, BRD8, SLC26A8, ARHGEF3, LRRK2, LNX2, PUM2, WDR5, GLT8D1, FBXO24, ESF1, MEFV, QSER1, POU6F1, SLC25A5, SCNN1G, SH3RF1, ULK3, MAP3K4, ACAD10, HNRNPH2, PSG7, PRPF40A, GATA1, OR4K3, EVL, PSIP1, LDB3, SLX1A, SLC22A3, KIF21B, AQR, PLEKHG6, CDK7, SH3TC2, ABCC11, GON4L, PSG11, OR2B3, TENM4, CES2, L1CAM, C5orf24, PAF1, KRT9, DCUN1D2, USP17L18, INTS5, KLHL11, NUTM2D, PLSCR2, KLF17, CLPB, KMT2B, COPS7A, ARHGAP21, PAFAH2, RANBP17, BPTF, GALNT9, SCNN1B, KIAA1671, ASPSCR1, ZZEF1, CATSPERT, CXCR3, PRAG1, CDCA2, OSBPL10, EEF2K, ZACN, PTPRN, LINGO3, COL4A1, MAPK10, AHNAK, FBXL3, FRG2, PACS2, KLB, TCAF1, ITGAX, RANBP2, FPR2, SPATA7, POM121, CRTC3, THSD4, ATG13, PCNX2, ABCA12, CTNND2, CACNB4, PTK2, PTPN4, ENDOV, SPAG9, GNPTAB, AHCTF1, TINF2, PTPN22, NAXD, SLC15A3, PLEKHG1, DHX8, TGIF1, CEP135, C15orf62, CHRD, SHARPIN, FYRD1, WAS, ILDR1, PPP6R2, CPAP, LLGL2, SLC25A6, SEC16A, COL14A1, EPB41L3, ZNF839, THG1L, NUTM2B, LILRB3, DZIP1L, KCNK15, FGFR1, SMG9, ARHGAP17, SUPT3H, SEC23IP, POMT1, LRRC4, CYP2W1, LIPK, RHBDF1, MOBP, VDR, MAP2, MBD4, NPHS1, ZBTB18, ARHGEF9, IRF2BPL, PHF3, PRR5L, FAM194C, CNTN2, OXSR1, SLC2A7, CAMSAP2, ATRNL1, PKIB, ZNF276, FAM221B, LAMB4, CLINT1, CPS1, SOX6, TANC1, NDNF, DTX4, PLCE1, KIF16B, VWA5B1, PYGB, DDR2, ADAM11, ACADM, BAAT, DHDH, FREM3, MUC3B, LAMA5, SPICE1, DDX41, DST, CLHC1, EPS8L1, DVL1, TPD52L2, PGBD1, CDC14A, GUCY1A2, MYO1D, SH3BP1, PCDHA12, ARHGEF2, DNAJB2, FCGR2C, MAK, FN1, ZNF518B, SHC4, DCAF8L1, CEACAM21, EMID1, GIGYF2, ACMSD, USP17L22, EPHX2, RNF133, ADAMTS6, OXLD1, AHNAK2, PRRT1, PCDH12, COL6A5, NFIC, ACOX2, SPECC1L, TP53RK, CREB3L1, C11orf16, GSS, FZD4, KBTBD3, ZNF280C, NCOA1, MAML3, ZNF587, PSG5, PSG9, GGCT, ZNF800, TGM5, PSG4, PCDHA9, DNAH3, VAC14, ZDHHC2, CDON, RSAD2, HGSNAT, ABI1, ELAPOR1, CYP4A22, KRT13, ECSIT, ARHGAP44, FFAR4, USP17L11, UBALD1, BEST2, ATF6B, MAML2, GUSB, GALNTL6, ERCC3, ZSCAN5A, SHKBP1, C1orf116, VCAN, WDR24, SBF2, EFL1, DPH2, PBX2, DPEP2, SOX13, PARD3, SLC39A2, KIAA1210, UFD1, VCL, E2F7, GRIP1, ACY3, CFAP65, NDST2, TBC1D14, RFX7, RPS6KB1, ARHGAP20, SPATA31C1, GRIN1, GDI1, PCDHA3, HCN4, ITFG2, LRRC59, TULP2, AKAP3, NDEL1, HSPA1B, FAM178B, ZWINT, GCOM1, TNRC6B, SPAM1, FAM47B, SPATA9, ESYT1, ZNF841, ZNF726, GLMP, CDKN2C, NUP153, NFE2L1, KDM5D, SBNO1, MXRA5, MYPN, AFG3L2, DNMT3B, DHODH, WNK4, KMT2D, RASA3, LSM11, CMPK2, TULP4, PARD3B, NHERF4, CYP1A2, NGB, EVX2, PTBP3, USP21, NPDC1, SCN10A, DHX40, VSTM4, GLI2, CEP126, ADPGK, SYTL3, MCM3AP, PYGM, LIN28A, KRT4, PCDHAC2, KCTD16, BRD4, CCDC190, CXorf49, CELA3B, TRO, SEC31B, MAGEB3, UNK, CEP41, PCDHA8, AQP6, CLIP2, PDZD2, ZC3HAV1, NR1D1, PHRF1, DNAJA2, POR, CDAN1, GFPT2, LRRC75B, PDE6G, SH2D3C, KIF15, VAT1, SLAMF6, TPPP, HPDL, PCDHA5, NFS1, HSPA1A, ZNF574, TIPARP, BNIP2, MYO1A, ASH1L, MAGI2, GPRIN2, CSDE1, ZGRF1, ERC1, SP9, UBXN8, EXD1, FOSL2, TTLL4, PRX, ZNF438, GPR158, LRRK1, AK7, MINK1, CRX, FAM13B, PPP1R8, LRRC36, DAB2IP, RFX6, LDB2, SCAF4, MARS2, ZFP64, SLC22A13, MAF1, MLIP, CEACAM1, UNC13B, CELSR1, BCL9, UGT1A6, C9orf85, STRA6, PRKN, HECTD1, NUFIP2, KCTD9, ELP2, ANK3, PEG3, WDR64, NCKAP5L, JUNB, PPM1M, ETV1, SLC9C2, PIEZO1, CUBN, TRMT6, DECR2, SPIRE1, NMT2, FOS, MAL2, PALB2, SVIL, PLAG1, SPATA31C2, AOX1, TMC1, CASKIN1, TSC22D2, LMBR1, PLSCR1, TC2N, ITPRID2, WNK3, STK10, ENOX1, ABI3, WWP2, NUP58, SYNE1, RWDD2A, EIF4G1, HROB, PKDREJ, URGCP, MTCL2, URB1, RASSF8, IST1, PIWIL3, DACT3, UNG, BTBD17, PCDHA2, NALF1, NT5M, PHC2, ZSWIM8, XPO6, PNKP, RAET1E, SMPD4, STON2, SLC12A5, SREK1, ELFN1, SPN, CPQ, ALOX5, ETV6, TTC31, NAV3, KCTD8, MSN, XKRX, TIAM2, COL4A3, ADGRV1, DHX32, NUP35, ANKS3, USP31, HLF, OBSL1, ITGA6, NLRP11, DCHS1, TFE3, FN3K, PRR23E, SPAG16, ADAMDEC1, INTS12, CHTF18, TBC1D5, DHX29, NUP50, CEP68, PUS10, CDCA7, ETV2, TNFSF14, TNS2, H2BC18, ADARB2, ZWILCH, PRRT3, POC1B-GALNT4, MOCS1, TLL1, TASOR, RBM23, ATF7IP, MATK, NKPD1, CNGB1, ZNF385B, IRX4, SPIRE2, AEBP2, ARSJ, OR4K13, PHLDB1, FCRL1, PSMD2, HEMK1, ABCA2, UHMK1, ATP2B1, MCPH1, KIAA0586, CAPZA2, NEDD1, RBSN, CNNM2, SCAPER, LY6G5B, SLCO2A1, TRA, TRDN, ITIH3, ATP4B, MAGI1, ARCN1, POLR1G, HIVEP1, PGM5, TMCC2, ZNF708, SMIM9, SDR42E1, CFAP70, ANGPTL6, OTOGL, ABCD2, AQP4, TTC6, TRAM1L1, PZP, MFSD2B, PSMB6, SELENON, ABHD14A-ACY1, ATF7, NUTM2A, NEB, TAF12, TNIP1, RP1L1, NUTM2F, ARHGAP18, GCM2, CUEDC2, KCNB1, RIPPLY2, LOC107987479, MUC16, PIK3R6, DCDC1, GPR155, TTBK2, MACO1, GDF6, NUP210L, PLEKHO2, ABCA1, CACNA1S, SLC25A4, NLRP5, ARHGAP32, MARK3, VPS13D, MICAL3, GRAMD4, CLCN2, HIVEP3, AKAP10, UTF1, PANX2, PEF1, TRIM65, LRRC66, CEMIP2, SPNS3, HS3ST2, PUS3, ADAM23, ZNF831, TAS2R14, KIAA0232, EIF4ENIF1, PCDHAC1, POLI, RTL9, NDUFS3, LOXHD1, HECW1, TRABD, AFF4, PSG2, UBXN7, MRTFA, WDR7, SIPA1L2, RIIAD1, LRRC4B, ZDHHC17, CKAP4, RAG1, FRAS1, GPRIN1, HSD17B4, REG4, NFKBIL1, MROH2B, BAZ1A, KDF1, PSRC1, TOMM70, OTOP2, FAF1, TFR2, AKAP13, CARNS1, MICAL2, MUC2, CACTIN, TRPM1, ABCG2, SEH1L, GMDS, SUPT20HL1, JAK1, SRL, PIF1, TP53, ODAD1, SLC23A2, SMIM43, HEATR5A, SLC13A3, AMZ1, MZT2B, CELSR3, SLC2A4, FGA, SNRNP200, CPAMD8, MMP14, LEP, ARMC8, ZNF430, ERRFI1, LIPA, SLC12A8, ERGIC2, AFF1, CIAO2B, SPATA31G1, FIG4, THNSL1, FKBP15, NDOR1, ASCL2, PTCH2, SMCHD1, RAI14, KCNB2, ARID5A, TPCN1, EPG5, DHRS3, USP17L21, LRRC9, PRKAG2, KCNQ3, ASTL, BNC1, ONECUT1, MAP3K15, PGM1, RCBTB2, C16orf96, CCDC22, HCAR2, SUDS3, WDR17, BRWD1, POLM, IER3IP1, PCDHA11, MTMR10, LIG3, DNAJB12, TMEM18, PBXIP1, DOCK11, MAGEB1, OLA1, TUSC1, HERC3, GPRC6A, GRIK2, ZNF469, BAK1, KLHDC7B, SPG7, SLC16A10, MUC19, MYOCD, PON3, EPS8, MYOF, PITPNM1, ARHGEF5, USP17L26, DTX2, HNF1B, SLC45A4, KCNAB2, PLEKHG2, CCDC198, RNF212, INHBB, CHAF1B, MPDZ, SLC12A1, CTSW, KLRB1, RPRD2, SLC22A2, CYB561A3, SIPA1, HNRNPH1, SPATA31H1, GABRE, LTBP2, ARHGAP31, COL13A1, LIPJ, FCRL3, CIAO2A, CECR2, CLEC12B, PDHA1, FLRT2, BPIFB4, CELF4, GLYATL1, AARS2, SCLT1, CIC, GXYLT1, ATAD5, FZD7, RBM12, ZNF333, SLC49A4, CREBBP, TMC6, SPEM1, PCDHA4, EPB41L1, CDHR2, PROSER1, IL11RA, INPPL1, ZNF598, AK2, ESPNL, ABL1, C14orf119, RUNX1, LGI4, U2AF2, ABHD14A, WDR44, DHX34, UNC5C, ZNF581, C12orf56, WWP1, PLEKHO1, VGLL3, EPHB3, XIAP, ADGRG4, HP1BP3, ULK2, GRN, SLX1B, CAD, AMBN, BUB3, SARM1, CCNT1, ZC3H18, USP17L15, ADGRE2, PNPLA6, LY75, ELP4, PXMP2, KIDINS220, ZC3HC1, PHEX, GALK2, RBL2, SSR4, RCC1L, BACE1, CCDC14, ARMC5, GEMIN4, CDC5L, WDR62, TMPRSS15, SUPT20HL2, POU5F1, KCNAB3, NRP1, ALDH3B2, NR4A1, ATOSB, NAV2, MVK, BHLHE40, ADGRF4, PACS1, MINDY2, ASTN1, PPP1CB, NLRP12, PNPLA7, TBC1D30, MT-ND1, TICRR, KCNG3, KCNC3, ERBIN, FOSB, FOXC1, NCKAP1L, CCDC91, NDST3, CDC42BPA, BAHCC1, TRAPPC9, ASCC3, TCF7L2, ANKLE2, CELSR2, OPTC, NBPF14, MAPKAP1, MILR1, BICRAL, TMEM181, SCO2, MAS1, RAB8B, EPC2, PTPN13, H2BC9, PTGS2, MTPAP, INO80, RPH3A, HYDIN, GPR148, CHD3, NIN, DDX24, ADSS1, USP17L20, MACF1, NAGS, CNKSR2, LTB4R2, CTIF, LIMD1, RABEP2, SOS1, MSX2, IGSF9, NKAIN1, RRP8, GH1, RPUSD3, DENND1A, BRME1, WDR53, TOPBP1, TTN, AGFG2, PPP1R1A, C7orf33, HNRNPL, COL24A1, FRMPD1, SIRT3, OTX1, USP17L19, SNAP91, ZNHIT3, C4A, SLTM, RAF1, RMND1, WASL, FBXL17, TMED4, KDM4D, INHBE, LAYN, ISG15, ZNF865, ZBTB38, FTCD, NF1, HMCN2, CSNK2B, ZNF417, ZNF292, CYP2D7

Column: 41598_2017_5960_MOESM5_ESM.xlsx-Supplementary_Table_5-Unnamed_214
Caption: (PKSP) search to identify novel putative substrates of these kinases. The resulting search produced 1234**5**  Supplementary Table 5
Genes (55): OR7G3, SMOX, HERC1, POU3F3, ZNF276, ZBTB45, KRTAP3-3, IHO1, SYNGR3, NUTM2B, RERE, CRISPLD2, SHF, LAMC2, RITA1, KRTAP3-2, TSC2, GRIN2A, ZNRD2, NEK9, NEK7, NUTM2E, NUTM2A, LIPE, SF3B3, NEDD1, CIRSR, BLTP1, VCAM1, PHYHD1, CUL5, BCL9L, PITPNC1, TNS2, MED12L, ZFP62, TLR8, SBF2, LRFN4, RABEPK, GPR137, XRRA1, ASXL2, QRICH2, SPAG5, ADM2, COQ6, NEK6, TUBGCP6, HECTD4, PRRC2A, CENPT, FBXO41, NUTM2D, CAD

Column: 41598_2017_5960_MOESM5_ESM.xlsx-Supplementary_Table_5-Unnamed_216
Caption: (PKSP) search to identify novel putative substrates of these kinases. The resulting search produced 1234**5**  Supplementary Table 5
Genes (217): EIF3F, RUNX3, ZZEF1, ATXN1L, ZNF628, PSG5, ZSWIM8, FRMPD4, GDF1, TP53BP2, SASH3, ATN1, PDE4DIP, TCF7L2, EXTL3, MAST3, ARID1A, UBR5, CPLANE1, TNS1, CNTRL, PIGG, CELF6, GARIN3, PSG1, DOCK3, PAK6, PTPRR, ADGRD1, HDAC7, HELZ, USP29, VWF, TIMM17B, TCF25, FMNL2, TMPRSS9, YAP1, LEF1, CAMSAP1, SGIP1, FOXO1, ZNF777, HSF4, NCDN, SMAD4, PNMA8A, PLA2G4A, GGN, COBLL1, SOS1, RTCB, MED1, TJP1, SLC47A1, ZNF827, HIF1A, MAGEL2, PPIP5K1, TAPBPL, CCNB3, RIMBP3, VIT, MLXIPL, AJM1, BAG6, POLR1A, FRAS1, PSG6, MUC12, ULK4, SLC6A6, MAST2, PTBP1, ORAI1, C10orf105, FCHO2, SLF1, DLST, PSG11, RFX5, HYI, LRP2, RBM20, SGPP1, POLR1G, PCLO, CIART, CCDC87, PSG4, CABIN1, PSG3, PHKG1, ATF4, MYOCD, SLC45A4, MYO16, ZEB1, GATA6, RELL1, RIMBP3B, CDHR2, KIAA0319, AKAP11, LRCH2, AK8, GAS2L1, ZSCAN20, WDR90, RPTOR, STMN1, PHOSPHO2, ZFAND4, ING1, PCARE, PSG8, SH2B1, OR14L1, CCP110, KAT8, MAS1, STAT3, TCF7L1, HOXD12, RIMBP3C, MYO10, HID1, TRPM3, SNRK, SEMA6A, SLC75A1, CEP63, ZFHX3, PSG9, SPICE1, ERVW-1, BRD1, NSUN7, PSG7, REM1, NOP2, CERS1, PIGN, ALKBH3, UBAP1L, SERPINF2, MGA, HCN3, MKRN1, UBQLN2, MAP7D1, TCP11, FGG, PHF21B, DGKA, RUNX1, GALNT18, UTP20, JAZF1, CNTN4, LRP4, CEP350, HLA-DQB1, EPB41L3, VPS13A, MAPKBP1, TTN, CHAF1A, NRG3, RNF2, MUC16, ACD, NIN, ZFAND5, TSC2, SMPD3, EPHB2, PRR22, CNNM1, CASKIN1, IGSF9, SLC6A15, LDB3, ODAPH, ACACA, SLCO4A1, PKHD1, IL16, ESR2, ASPSCR1, NACA, RAB3GAP2, CNGB3, DHRSX, SHPRH, MICAL3, ENTREP3, ZNF517, PRRX2, IGDCC4, HLF, REM2, MYO18B, C1orf159, PRDM15, MKS1, GARNL3, FAAP100, CDK13, MPRIP, TRIM13, SKA3, BARD1, ARRDC1, SIPA1L1, GAS2L3, MRTFB

Column: 41598_2017_5960_MOESM5_ESM.xlsx-Supplementary_Table_5-Unnamed_217
Caption: (PKSP) search to identify novel putative substrates of these kinases. The resulting search produced 1234**5**  Supplementary Table 5
Genes (591): SACK1H, HIPK2, RAPGEF5, TRAP1, CCDC61, PCM1, MCM3AP, WNK2, BOLA2B, SYNPO2, GON4L, CACNA1B, HUWE1, ENTHD1, KAT7, NUMA1, COL18A1, TMEM145, STXBP5, GRHL2, ANKRD17, FES, ESPN, CDH24, KANK1, HSPA1L, ZNF175, FLRT3, ATP7B, ZNF106, CLSTN3, RD3, HERC6, IFNA17, CLCNKB, EFR3A, SLC15A1, ERCC4, PIK3R5, EDRF1, LDHAL6A, TOPORS, SLC6A2, RBBP9, LAMTOR1, TC2N, TUT7, RAE1, KIF26B, VWCE, FAM193A, NACA2, HSPA2, EPB41L1, CLEC4A, AP3M2, PRAM1, TCEAL1, MBD5, COL11A2, TENT2, CYP1A1, CLCNKA, ABRACL, KCNJ13, SALL4, TRAK2, SRP54, VIPR2, EVC, PIP5K1A, GLOD4, SRRM4, ALDH1A2, AGER, ITIH4, CARD9, BOLA2, SACK1D, CHIA, TEX2, CACNA1I, CXXC5, SWT1, AGPAT4, STAB1, DMXL2, SRRM3, EFCC1, DUOX2, NUP43, PELO, AKAP13, DAB2, FIP1L1, ELK1, INTS5, IL16, PHC3, DUOX1, ARL6IP4, CSGALNACT2, LRP6, DENND4C, KCTD8, RELB, FUNDC2, ARL14EP, MUC4, LMF1, HSP90AB1, PCLO, LHX3, CD5, ANKIB1, DUSP18, HSPA6, NME2, HOXA13, TRABD2B, HYCC2, ACLY, KANSL1, DRD4, OLIG3, MAP3K10, ANKK1, PHF14, KIAA0319, KSR1, SEMA6A, ZFP90, AKAP6, LGALS3, CYP2U1, PUM1, FNDC1, TRAPPC10, SNW1, CADPS2, ARHGAP33, INSYN1, NOL8, TADA1, GPATCH11, KSR2, RFPL4A, OPLAH, ARHGEF15, TAX1BP1, GTSE1, PTPN12, KLK15, NKTR, FRAS1, TP63, PCBP4, RAB11FIP1, CCPG1, MS4A18, ADGRD2, TCHHL1, NFATC1, AIMP2, SETX, PRPF40B, NCAPH, RFPL4AL1, BCL9, SLX4, GJC2, GLTPD2, TCERG1, NUP50, HDAC9, WNT10A, DYNC1I1, ZNF81, PPFIA2, NCAPH2, HTR1A, CSF1R, GRIN2A, NTN4, QPRT, SRGAP3, FAM135B, KIAA1549L, SPANXN2, GPR108, TTC21A, SYT16, USP32, MON2, TUT4, GLIS1, USH2A, PUM2, STXBP5L, C1S, RAPGEF1, SBNO2, ARK2C, PLPPR4, FAH, SLC6A1, RGS7BP, LMNA, FAT1, DCAF12L2, ALK, TMEM236, SHQ1, LOXL1, KRT5, TTC34, PTPN13, NACA, FAM171A1, SECISBP2L, KIR3DL2, SUMF2, TJP3, HEATR6, CDC5L, FOXP2, SHTN1, KDM5C, LEP, VPS26C, JUNB, JMJD1C, KIR3DS1, METTL2B, PSPH, GPR156, MUC22, FAT4, GALT, SZT2, CALHM5, ARFGEF1, AP3B1, TSC22D2, SLC24A5, WNK1, CCDC88A, DIP2A, GIT1, RTL5, CPZ, ATP1A4, PTPRC, MAP7, CSRNP1, PPP2R1A, UBL4B, NFASC, TRANK1, SNX16, EHBP1, PKD1L1, NRDE2, HSP90B1, AP1AR, TXLNB, FGD5, IMPG1, CDK17, RUFY4, RBM6, DYNC1I2, SDK1, PROB1, ARHGEF38, MAGEA10, NFYB, FAM24A, LRRC14, DST, HRC, CDCA5, EPHB2, CEP126, HSPA8, DYRK2, NME1-NME2, MED1, RAPH1, STAU1, FGD4, MPP7, SENP7, CEP170, GTPBP1, IPO9, MUC16, NEDD4L, GATB, SPACA7, TMOD4, ALDH1L1, SLFN12L, KIAA1210, BAZ2B, ADAM32, WDR59, IRAG2, SERPINB3, SLC26A6, HMGXB3, NME1, GAS2L3, CAPNS2, ULK4, RP1, BCAR3, UNC13B, RALGPS2, KITLG, ZC3H3, VPS13B, IP6K3, ZNF195, ZRANB2, IP6K2, ZIC3, PMP22, TRMT61A, EXOSC8, SLC10A4, XKR4, SPEN, CRACD, EPS8, ADGRA3, ENTPD5, CXCR4, RIMKLB, MGA, GARNL3, ALDOC, AJUBA, HK2, NAGLU, AMBRA1, ZNF469, GABRA1, LRBA, IQCK, NME4, CACNB2, MAP3K9, KPNA2, RAB27A, YARS2, MTHFD1L, LRRC4B, SMAP1, ATG2A, GIGYF2, PARP4, GKN2, OTUD6A, WDCP, GOT2, LRRC41, CTDP1, IFNA7, LIFR, NPTN, ZNFX1, RBM12, STON2, RSRC1, SCAF1, CRAMP1, CYLC2, NHSL3, HIPK3, PSMD2, HMCN2, CAPN14, MUC3B, MAP3K20, LRP4, SLC17A3, PRICKLE1, GRSF1, DEPDC5, SRGN, ZNF266, KRT8, CACNA1H, CAMK1D, IL18RAP, SEZ6, FAM43A, CASQ1, TBC1D31, PTPRE, SEPTIN4, NRF1, POU6F2, HIRIP3, SRPK1, ZNF419, KIR3DL1, DSG2, HELZ, ERBB2, IFNA10, CABLES1, APC, HMCN1, KRT13, METTL2A, AK5, KYAT3, PVR, HSPA1B, ITPKA, SYDE1, SLC46A2, ASB6, USP24, HERC1, DSPP, ZFP30, VWA5B2, MAGEC1, DCAF10, SKIDA1, PROSER1, MON1B, FASN, PARD6B, SUCLA2, PTPRB, C2CD3, MUC17, MAST2, SCN10A, EPC2, ANKRD27, TMEM200A, TSEN15, ARK2N, MPEG1, IFNA4, STIM2, U2SURP, FOXK2, TENM4, ARHGEF10L, NR2C2, SLC9A1, RANBP2, TBC1D16, POU2AF1, HSPA1A, SETDB1, TINAG, LRTM3, ANKRD12, GMNC, SHPRH, SIPA1L2, BTN2A2, TNFRSF10C, GPR22, HNRNPDL, DIP2B, AHNAK2, KIF1C, ZNF526, YTHDF2, TTLL5, GFOD2, HSPG2, FLG, KIAA1549, EXO1, GAL3ST4, MECOM, FRS2, GLI3, ZNF670, TMPRSS11D, BUD13, RTN4RL1, CXCL16, PRRC2B, SWI5, TECPR1, GLRB, ZNF605, VSX2, CYP1A2, PTPRZ1, ZNF41, DCP2, CHSY1, ARPP21, RPAP3, PLCB1, KRT36, GATA5, VCL, TICRR, PTPN3, MTMR10, IP6K1, COQ8B, EIF5B, GRHL1, SLC17A2, DDX28, DOCK8, DDX4, BRICD5, MAP1B, SP3, KPNA1, BLM, ACTR8, TACC2, RNF216, BRDT, FOXK1, LHX2, KIF7, TBC1D25, TTN, WDR17, AHNAK, TSHZ2, TNRC6B, ZBTB21, BSN, CRISPLD1, C14orf93, ATP4A, BSCL2, VAPB, ITSN2, KRT4, MDC1, GAB1, ASCC3, PUS7L, REPS2, GPATCH8, SSR1, REV3L, FSIP2, SIPA1, ROCK2, ERAP2, PPP1R12C, TRIM56, TEX15, PKHD1, PSD, DSCAM, DACH1, ZHX3, MAPK8, FRY, RP1L1, TLN2, CEP68, MED19, OMD, HCFC1, ZNF157, PHRF1, KIAA0408, PCDH8, FRMD4A, CFAP100, TMPO, MUC21, MYB, TOM1L2, FCGBP, MMP9, ZIC1, OR4K3, PAK3, CADPS

Column: 41598_2017_5960_MOESM5_ESM.xlsx-Supplementary_Table_5-Unnamed_220
Caption: (PKSP) search to identify novel putative substrates of these kinases. The resulting search produced 1234**5**  Supplementary Table 5
Genes (57): DBH, FAM53A, UNC80, TRB, EP300, SASH1, PPP1R12A, CCDC120, LHFPL1, FRMD5, SYNRG, POM121L2, ZNF598, DHRS13, SYNJ2, CCDC28A, CRTC1, RPP21, KAT6A, CASP6, ZKSCAN2, LATS1, GJA5, SLC36A3, MSTO1, DPP9, SLC36A1, ZYX, SACS, HLCS, SPEG, TP53, CRTC3, TBC1D1, PDE2A, DDX50, NEIL2, AFAP1, COPG1, TLK1, ADGRV1, CPAMD8, OLIG2, C7orf33, SIGLEC7, FXYD1, FBXL5, PRRC2A, SORBS2, SHCBP1, CAMSAP1, LHFPL6, OLFML2B, BAHCC1, AKNA, MACF1, HCN2
